Source: Rummagene, which extracts columns of genes from supplementary tables. Genes are given as human symbols even where the study used another organism, and not in the table's order.

Genes (5): FHL5 PREX1 ANKRD11 RSPH6A CYP26A1
Column: 41467_2020_Article_20885.nxml--Gene; 41467_2020_Article_20885.nxml--Locus
Caption: Our genome-wide analysis identified 4**3**  New CHD loci sharing colocalized associations with related traitsFHL5CYP26A1ANKRD11RSPH6APREX1

Paper: PMC7858636
